Paper: PMC7640449
Source: Rummagene, which extracts columns of genes from supplementary tables. Genes are given as human symbols even where the study used another organism, and not in the table's order.

Column: 12964_2020_664_MOESM2_ESM.docx-1-Gene
Caption: The primers used for qRT-PCR are listed in Additional file **1**  Additional file 1 Table 1. List of primary antibodies. Abbreviations: WB-Western blotting, IF-Immunofluorescence. Table 2. List of primers for qRT-PCR. Table 3. List of sgRNA sequences
Genes (19): NFKBIA, CXCL8, IL6, TNF, ICAM1, RELB, CCL20, B2M, CSF2, CCL2, NFKB2, CCL5, DNM1, ACTB, DNM3, ARF6, VCAM1, RHOA, DNM2
